Paper: PMC8630635
Gene lists read by software from the paper's tables and supplementary files (Rummagene). Names were converted to human gene symbols, whatever the organism studied; row order is not kept.

Column: Table_2.xlsx-Sheet1-Unnamed_6
Caption: target NGS analysis, including nine patients diagnosed as HPD ( Supplementary Figure 3 and **Supplementary Table 2**)  Click here for additional data file
Genes (140): KRAS IRS2 FLT1 RBM10 MYCL GATA3 LRP1B AR NTRK1 CHEK2 TGFBR2 ERBB3 ROS1 NTRK2 ACVR2A MAP2K2 AXIN1 SPEN FLT3 MCL1 FGFR1 NKX2-1 CCNE1 NOTCH3 CTNNB1 CBL CDK6 TSC2 ATM PDCD1LG2 JAK1 GNAQ BRAF SMARCA2 CCND1 PREX2 CDH1 FBXW7 TBX3 AKT1 NRAS VHL RNF43 NRG1 JAK3 HNF1A HRAS ERRFI1 PIK3CA SMAD2 BARD1 FAM135B VEGFA MAP2K1 NTRK3 MYC APC MTOR MSH2 MAP3K1 CDKN1B STK11 KMT2A CD274 DDR2 RUNX1T1 SMO SRC SMARCA4 ERBB2 NFE2L2 SLIT2 KIT ATR DNMT3A RAF1 ARID2 RIT1 TCF7L2 FGF19 KEAP1 SPTA1 ZNF217 MAP2K4 KDR GNAS CHEK1 FGFR2 RB1 GNA11 BRCA2 EP300 ARAF PDGFRA RET PMS2 NOTCH2 BRCA1 ESR1 CREBBP RICTOR SMAD3 MYCN CRKL SETD2 FLT4 PTCH1 NOTCH1 ERBB4 FANCA AKT2 RAD50 GLI3 PIK3R1 FGFR3 PALB2 PTK2 ZNF703 JAK2 EGFR EPHB1 CDK12 ARID1A ALK CDK4 BRIP1 BIRC5 MSH6 PDGFRB MLH1 CDKN2A NF1 TP53 PTEN SMAD4 MET TSC1 EMSY NRG3 FAT1
